Paper: PMC11082226
Gene lists read by software from the paper's tables and supplementary files (Rummagene). Names were converted to human gene symbols, whatever the organism studied; row order is not kept.

Column: 41467_2024_48284_MOESM4_ESM.xlsx-Supplementary_Figure_8-Gene_names
Genes (203): A2ML1 ADPRM AFF2 AGL AHNAK AKAP8L ALB ALDOA ANKRD31 ANXA1 APBA1 APOA1 APOC3 APOD APOL2 ARG1 ATP5F1A AZGP1 BASP1 BLMH BSN C1orf198 C3 CALML3 CALML5 CASP14 CAT CCDC15 CCDC30 CDSN CHD3 CHEK1 CIT CKM COL1A1 COL1A2 COPS3 CPA4 CST6 CSTA CTSD DAGLB DCD DEK DMKN DSC1 DSG1 DSP DYNC1I2 ECM1 ENO1 FABP5 FBH1 FLG FLG2 FN1 GAPDH GGCT GLUL GSDMA GSTP1 H4C1 HABP2 HACE1 HBA1 HBB HLTF HNRNPA1 HNRNPD HNRNPK HNRNPM HNRNPU HP HRNR HSP90AA1 HSPA5 HSPB1 IGF2BP3 JUP KCNIP1 KPLCE KPRP KRT1 KRT10 KRT13 KRT14 KRT16 KRT17 KRT19 KRT2 KRT23 KRT31 KRT32 KRT33A KRT33B KRT34 KRT4 KRT5 KRT6A KRT6B KRT6C KRT72 KRT75 KRT77 KRT78 KRT8 KRT80 KRT84 KRT85 KRT9 LCN2 LGALS7 LMNA LTF LY6D LYZ MAGEE1 MBP MKI67 MTMR6 MTREX MYH1 MYH2 MYH3 MYH4 MYH7 MYH9 MYL1 MYL11 MYRF NCCRP1 NEUROG2 NOP56 NUCLEOLIN OLIG3 PARP1 PCDHB2 PIGR PKP1 PLS3 PNPO POF1B PPL PPP1R12C PREX1 PRH1 PRKACB PRSS3 PSMA3 PSMB6 PTMA PURA RAP1GAP RB1CC1 RBM14 RBM45 RDX RIT2 RNH1 RPA1 RPLP2 S100A14 S100A6 S100A8 S100A9 SBSN SERPINA1 SERPINB12 SERPINB3 SERPINB4 SFN SFPQ SFTPB SHROOM3 SOD1 TAS2R38 TASOR2 TF TGM1 TGM2 TGM3 TMSB10 TMSB4X TNNC2 TOP3A TPM1 TPM2 TPM3 TREX2 TTLL11 TUBGCP2 TXN TYMP USP4 VIM XRCC6 XRN2 YBX1 YBX3 YWHAZ ZCCHC8 ZFYVE27 ZNF644
